Paper: PMC9231808
Gene lists read by software from the paper's tables and supplementary files (Rummagene). Names were converted to human gene symbols, whatever the organism studied; row order is not kept.

Column: pone.0269723.s002.docx-0-Intervention_at_Mean_BMI_2
Caption: There was no evidence of any effects in the unadjusted model (Table 1 in **S2 Table**)  Results of sensitivity analyses.(DOCX)  Click here for additional data file
Genes (11): CACNA2D2, MYMK, FYRD1, DNAJC2, LY6G5C, HAL, ZNF396, HJURP, VAX1, TCF7L2, ZFYVE28

Column: pone.0269723.s002.docx-0-Intervention_at_BMI_5_2
Caption: There was no evidence of any effects in the unadjusted model (Table 1 in **S2 Table**)  Results of sensitivity analyses.(DOCX)  Click here for additional data file
Genes (10): FYRD1, KCNV1, OLFM3, FBXO32, GNAI2, PTPRG, CCT6B, SLC39A14, RBL1, HAL

Column: pone.0269723.s002.docx-1-Intervention_at_Mean_BMI_2
Caption: There was no evidence of any effects in the unadjusted model (Table 1 in **S2 Table**)  Results of sensitivity analyses.(DOCX)  Click here for additional data file
Genes (14): DNAJC2, NGEF, ZNF501, RPRM, PKP1, TCF7L2, CHMP4C, CACNA2D2, LAMB2, TMEM192, SLC24A4, PTPRG, CLSPN, MYOM2

Column: pone.0269723.s002.docx-1-Intervention_at_BMI_5_2
Caption: There was no evidence of any effects in the unadjusted model (Table 1 in **S2 Table**)  Results of sensitivity analyses.(DOCX)  Click here for additional data file
Genes (11): MYO16, LHX9, TMEM192, MMEL1, HAL, PTPRG, PCGF3, OLFM3, MYOM2, ZNF501, TIMM17A

Column: pone.0269723.s002.docx-2-Intervention_at_Mean_BMI_2
Caption: There was no evidence of any effects in the unadjusted model (Table 1 in **S2 Table**)  Results of sensitivity analyses.(DOCX)  Click here for additional data file
Genes (15): PKP2, KLC1, DNAJC2, CLSPN, GALNT16, MYOM2, ALG2, CYB5R3, FYRD1, NGEF, IRX2, TMEM192, MSH5, IRF1, KLK10

Column: pone.0269723.s002.docx-2-Intervention_at_BMI_5_2
Caption: There was no evidence of any effects in the unadjusted model (Table 1 in **S2 Table**)  Results of sensitivity analyses.(DOCX)  Click here for additional data file
Genes (11): DNAL4, MYOM2, PTPRG, OLFM3, LHX9, FYRD1, CYB5R3, NAA38, SLC39A14, MMEL1, ATP2A1

Column: pone.0269723.s002.docx-3-Intervention_at_Mean_BMI_2
Caption: There was no evidence of any effects in the unadjusted model (Table 1 in **S2 Table**)  Results of sensitivity analyses.(DOCX)  Click here for additional data file
Genes (11): VAX1, MYMK, LAMB2, HAL, NSD3, TBR1, DNAJC2, RBL1, ANTXR2, TCF7L2, ZFYVE28

Column: pone.0269723.s002.docx-3-Intervention_at_BMI_5_2
Caption: There was no evidence of any effects in the unadjusted model (Table 1 in **S2 Table**)  Results of sensitivity analyses.(DOCX)  Click here for additional data file
Genes (9): TIMM17A, RBL1, HECW2, FAM89B, HAL, MYMK, VAX1, ANTXR2, LAMB2
